Paper: PMC3119055
Gene lists read by software from the paper's tables and supplementary files (Rummagene). Names were converted to human gene symbols, whatever the organism studied; row order is not kept.

Column: pone.0020754.s008.xls--2_h_vs_22_h-Unnamed_9
Caption: correction factor for false discovery rate [45] and the analyzed data is provided in **Data S3**  List of differentially expressed genes at −2 vs. 1 h time points generated post microarray data analysis. The differential expression of genes was calculated by averaging the normalized samples and performing a pairwise analysis. Statistical significance for differentially expressed genes among control and treatment groups was determined using Student t-test (two tail, unpaired) employing filter of ≥2-fold change with Benjamini and Hochberg correction factor for false discovery rate.(XLS)  Click here for additional data file
Genes (66): LUM, ASPN, MUC13, CCN2, CLDN11, SERPINE1, PIR, PTGR1, GGTA1, RASL11B, COL1A1, FZD8, AK3, CTSO, PRSS23, KRAS, LYZ, STXBP5, COL3A1, ID2, DIDO1, APOA1, CAPG, CHURC1, RAB30, VPS26A, RNF19A, IGFBP4, TIMP2, BCAR3, ALDH7A1, TSPO, ERP44, ATP4B, HSD17B1, SLC39A8, METTL3, RPAP3, MT1E, LTF, SALL2, RHOT1, F2RL1, QPRT, ZNRF1, THBD, USP1, PLA2G12A, PLAU, SMYD2, ACSL6, MID1IP1, RGS3, DRC8, SLC25A12, STAR, RNF11, DCN, PTGES, CILK1, SFRP1, FRZB, CYP19A1, ASPH, DPYSL3, PAWR

Column: pone.0020754.s009.xls--2_h_vs_1_h-Unnamed_9
Caption: factor for false discovery rate [45] and the analyzed data is provided in Data S3&**S4**  List of differentially expressed genes at −2 vs. 22 h time points generated post microarray data analysis. The differential expression of genes was calculated by averaging the normalized samples and performing a pairwise analysis. Statistical significance for differentially expressed genes among control and treatment groups was determined using Student t-test (two tail, unpaired) employing filter of ≥2-fold change with Benjamini and Hochberg correction factor for false discovery rate.(XLS)  Click here for additional data file
Genes (259): ASXL1, RAB11FIP2, ANKRD1, DPH3, GDPD1, TRIB2, DDX50, MAP9, OXR1, SALL2, ASPN, FOXP1, BTBD8, SLC40A1, DDIT4, SMYD2, PIAS1, PRKAG2, AMDHD1, GALNT18, RBMS1, GABARAPL1, IER2, BCL2, ZNF362, GADD45A, ALAS1, TNFRSF12A, RGS16, ADAMTS4, PLK2, STEAP2, RPE, FHL2, ZNF572, LRP8, TBC1D12, PAWR, MID1IP1, DENND2B, ARID1A, CCDC138, FDX1, SNTB2, TMEM181, CDCA7L, GPAM, TRMT13, TP53INP1, DNAJA1, OTUD5, NSL1, PIM2, OGT, SPTBN1, TFCP2, GADD45B, AHSG, PER1, PLIN5, VDAC1, TAOK3, GK, DHRS3, FRZB, CDKN1A, NAB2, NECAP1, ABHD6, TOX2, FZD8, TUT4, HERC4, CH25H, ZFAND2A, SERPINI1, TTC9C, PLEKHF2, BAMBI, F2RL1, NUDT4, TDRD3, TOB1, IL4R, DCP1A, PLD1, BCAR3, KIT, MAP3K8, YWHAH, ARPC1B, CHAC1, TNIK, PWWP2A, SCARB1, DIDO1, CTCF, NOS2, TAGLN2, RAVER2, METRNL, CREM, SLC39A8, ARID2, FBXO32, CCDC112, ID2, NCOA1, FOXP2, NAP1L5, LRRC17, CAPN6, TUBB2A, RBM18, CEBPB, CEP57, TDP2, C5AR2, THAP9, ADAM9, CDKN1C, TRIM2, AVPI1, MCL1, FILIP1, CITED2, PLA2G7, ZNF527, RASL11B, ZBED5, TBC1D31, ATR, RLF, TXNDC11, ANXA3, ST14, KLHL21, SPRY2, CEP95, FMOD, REV3L, PLIN2, KCTD18, FBXW7, RGS3, RAB9B, MGA, ST7L, CNKSR3, NFIC, PGS1, ARHGEF3, JUNB, SH3BP5, GPSM2, STAR, KLF10, AFAP1L2, TSC22D3, BTBD3, MEIS2, ANKRD50, PLEKHH3, DYNLL1, KCNA4, FOS, SSBP2, PABIR1, NFKB1, EFNA5, ATP1A1, ARHGAP18, SLC39A14, RMND1, SINHCAF, PLEKHA5, ATF3, NBN, FOXA3, TNRC6B, HEYL, LTA4H, WDFY2, NMRAL1, CDC42SE2, CASP8AP2, BPTF, CEBPD, YWHAG, RPAP3, NEU3, INPP1, AFF1, SH3BP4, LATS2, TNRC6A, NDRG1, OMA1, RRAD, MTR, IMPACT, RBM24, TNFAIP6, PTHLH, NET1, NDP, ARHGAP29, ZNF565, DTWD1, NTRK1, BTG2, GPR88, TRIM21, CD63, ZBTB24, GOT1, DCN, THBD, DNMBP, WWC2, PEG3, LAMB1, FRK, LGALS1, ERRFI1, GTPBP10, KLHL8, PGR, MBNL1, CDC42EP3, TMEM37, ADH4, CXCL12, ABR, NFIL3, NR4A1, SLAIN1, SMYD4, ITPK1, STK17A, ADAMTS1, SERPINE1, CCN2, CCNI, PRSS23, FBXL4, BMPR1A, NUFIP1, MXRA8, PPP1R15B, CBLB, RNF19A, PLAU, RAD17, CEP85, PHLDB3, TTYH2, PLAT, PRKD3
